Paper: PMC13750557
Source: Rummagene, which extracts columns of genes from supplementary tables. Genes are given as human symbols even where the study used another organism, and not in the table's order.

Column: pone.0362474.s002.xls-Targets_associated_with_keloids-Targets_associated_with_keloids
Genes (1105): ALKBH5, DNMT3B, APBA2, TAGLN, BRD4, FAHD2A, HMGB1, NPR3, H3-5, NAV1, MX1, SLC7A11, BUB1B, SLFN5, ATF3, HLA-A, TBX18, SYBU, GLIS3, MRPS22, CXCR2, NTM, CHST8, LIF, LEPR, TBX5, MKI67, CR2, BMPER, MAP3K7, FNBP1L, TM4SF20, TLR4, FOS, TRAF6, IRF3, GPC1, THY1, RAD21, RAD51C, KLK2, NCOA1, DDIT3, CBS, WNT5A, STAT3, UCHL1, SKP2, H6PD, SLPI, AHI1, NFATC2, SDC4, BRCA1, F2RL1, QSOX1, KRT5, FH, TRIM2, IFNG, TNC, TLR8, MAML1, SCUBE3, NT5E, SFRP4, BLM, TMEM216, ILK, TBX2, GADD45B, ZMPSTE24, RGCC, HDAC4, GADD45A, HDGF, BTBD3, CA12, MMP1, NF2, HTRA1, CTSK, COL15A1, COL6A1, PMAIP1, RGS20, AVPR2, CLU, SPHK1, SVIP, INPP5E, IGFBP7, RPS20, LEMD3, KCND2, IL11RA, SLC38A1, MXRA5, RASA4, TGM5, ADIPOQ, TNF, EXOC6, CDK4, VHL, MCL1, CD14, EDIL3, COL12A1, ECM1, LAMC2, SMARCE1, HIF1AN, FOXO4, APAF1, ADNP, MC1R, COL17A1, MMP7, DOCK4, LBH, MSC, TNFRSF12A, COL2A1, MMP8, TOE1, HMCN1, COL3A1, MECP2, EDN1, ABCC3, FBXL6, DICER1, PALB2, SKOR1, MYO1E, BRIP1, USP11, DNMT1, CYGB, LAMB3, PTK2, SNCA, KIAA1549L, SHH, SFRP2, CASP8, RPS6KA3, ARHGAP24, FIS1, SERPINB2, ISLR, PIK3CB, PNMA2, TEAD4, HOXD8, TPSAB1, G6PD, S100A7A, COL14A1, SMAD6, SLC2A1, LRRC32, CD19, AKT1, TMEM178A, PLAU, SIPA1L2, RAB20, RSPO3, CFI, ANKRD1, HAS2, TAB2, HSPA2, MAML3, CD274, PTGES, APLNR, IL6, CYP39A1, KCNE4, ELN, WNT1, MICAL1, ITGB1, RUNX1T1, MET, MCM5, IGF1R, MAF, TRIP11, FERMT2, PMS2, WNT10A, RECK, TIPARP, PODXL, LMNA, SNCAIP, NDUFAF6, MKX, GALNT12, FHL1, SNRPD2, CHEK2, TBX15, HLA-B, STXBP6, SDHA, ACTA2, CCL2, MAFB, MEN1, GPAM, TRAF3IP2, FZD7, BAP1, LGR5, ANGPT1, PLIN2, RAF1, PLOD3, ATF2, HAS3, MMP2, CCL3, FOXF1, GLI1, AEBP1, CCL20, ACTC1, CXCR4, EYA4, CXCL12, RECQL, H3-3B, OLFML2B, SPAG4, PAX5, PRG2, ATRX, NEK9, HDAC2, IL6R, PTGS2, IGF1, ERG, TMEM170B, HOXB3, CMA1, TP73, STK17B, GNE, MALL, KCNQ1, TNNI1, MATK, ALDH1A1, GABBR2, LSP1, RGN, SAMD5, INSIG1, NIBAN1, SDHC, RAD50, COL11A1, TLR7, ZBED3, PRKG2, C21orf91, KAT5, HDAC1, PAX9, SEMA7A, TMEM127, CYTL1, CTHRC1, CTTNBP2, MYH9, CD36, EFEMP2, SERPINB5, OMD, RYR1, BDNF, COL1A2, TNFAIP6, AHCY, GNAS, ADAMTS10, AMOT, LAMA3, SLC14A1, ASAH1, TCF4, ABCC9, SDC1, USP10, IL10, NFKB1, GATA4, BARX1, HMOX1, APPL1, EMX2, ENG, CASP3, FGF2, COL6A3, SRCAP, PPP1R14A, LRRC8D, S100A4, BICD2, KAT2B, ISM1, IRAG1, NFE2L2, IL31, SIX1, S100A7, WLS, SDHB, GZMB, ADAM12, ATL1, TIMP2, CEP57, SMC3, MLH1, LITAF, FOXP3, SHOX2, RGS2, PLAUR, ANTXR1, VDR, IGFBP4, MTOR, LYN, FLCN, LGMN, BMPR2, CDH1, CALB2, CMKLR2, C5orf46, INPP5J, PENK, PLK4, BMPR1A, BECN1, CREB1, DPP4, PLK2, STAT4, CDKN2A, HAND2, CREB3L1, ATP6V0A2, ATP7A, KLHL24, POMC, DPP9, CCBE1, KRT18, CA9, KAT8, IL6ST, PDGFRA, RSRP1, JUN, SOCS1, H3C13, PAM, CD248, DUSP6, S100B, NAGLU, HSPB7, CYCS, NBN, KIT, MEIS2, IL33R, SYNJ1, VCAN, RAB11A, PTGDS, PLEK, KDR, IFNA2, HEY1, TRIB1, AIP, FUT8, RHBDF2, SERPINB8, NSD1, EEA1, NF1, RNF182, SMARCA4, SMURF2, DKK3, NOG, GLUL, CDC42EP3, LGALS3, MYH8, KLRC1, PLOD2, ANXA2, KLHL13, STK11, DHCR24, FOXQ1, ANKH, CNKSR3, NRN1, IL1R1, SGPP1, ASPN, RND3, PDZRN4, LXN, HSPA5, SOX10, SLC12A8, CHD7, NTRK2, CLDN23, KAT6B, DLL1, CD4, PLCB4, NOX4, HDAC8, KMT2D, HLA-DQB1, CCND1, SYNGR2, SNAI1, CKLF, EGFR, IL37, UGCG, CEBPA, NTRK1, LTBP1, AXIN1, SOD1, CASP9, MT1E, CYP27C1, TTC12, OCRL, SPP1, SYNC, PMEPA1, DES, HSPA4, EXOSC10, THBS2, PTPN13, KYNU, CACNA1G, ZNF469, IL4, DDR2, RELA, HBEGF, SMC1A, FOCAD, COL6A2, MITF, TAFA5, HOXC4, CTNNA1, LZTR1, TGFB1, LMOD1, NREP, SETX, FAT3, ACMSD, PRKCE, ABCB5, H2AC18, LAMP5, ALDH1B1, ADAM33, KLF4, IRF2BPL, TP53, INPP4A, AGPAT5, SNX9, FGFR1, LOXL3, NCALD, ZNF281, IRS1, ANKRD29, FOXP1, SYNJ2, DNAJC6, ID1, TSSK1B, NET1, MBOAT2, PDGFRB, CDK11A, SMAD7, HOXB7, RGS4, PDE1C, HIF1A, CD1E, LOX, ATOX1, FOXL2, RUNX1, CTNNB1, CDKN1C, DAAM2, HOXB13, TWIST2, TSC1, TGFBR1, SLC4A4, HDAC9, FLT1, ZNF804A, XDH, AQP1, PLXND1, NOTCH2, SFRP1, SERINC2, RAB3GAP2, CAMK1D, MID1, ALK, AHNAK2, HLA-DRB5, RIPPLY2, FLNC, MMP14, CD34, HGF, SIRT3, PHF6, CKAP4, KCNMA1, TMTC1, SPHK2, EGFL6, IL1A, AZGP1, CDK6, CLCN5, FANCC, RSPO1, KAT6A, CXCL8, AP1S1, SPARC, TERT, SPON2, SPON1, CHRNA1, FRMD3, S1PR1, PPM1H, TNFSF12, NOTCH4, IL33, HEPH, PITX2, FANCE, MAML2, SSTR1, SETD1A, RBPJ, HSPB1, ENPP2, SYNPO2, SERPINE1, SDHD, ELAPOR2, ADGRG6, LOXL4, DBH, CCN2, MYBPC3, CREBBP, GADD45GIP1, ERN1, KCNB1, FOXO1, DACT3, HECW2, SGMS2, FBN1, EN1, HLA-DRB1, PODN, MALT1, DYNLL1, MADD, TGFB2, DDX21, FLNA, CDC6, SDHAF2, KRT2, ALPK2, PEPD, CHD8, PRXL2A, CYP1B1, UBE2L3, PCM1, MAN1C1, F2RL2, CAV1, CXCL10, KRT14, COL1A1, TMEM107, PCDH18, IL1B, CPOX, BMP6, BANF1, HLA-E, SOX2, FST, DSP, RAB5A, WNT2, NME8, ITGA2, POT1, ITGB4, LTA, IL17A, CHST15, KANK4, HOXB2, COL7A1, SMARCB1, MIF, SCN9A, RALGPS2, ADRA1A, GAB1, TFAP2C, CRISPLD1, NTF3, HOXA5, RFLNA, SH3RF3, CD8A, PTCH1, HOXC9, TRNP1, PLPP4, AXIN2, PDE4A, KAZALD1, C12orf75, RAC2, DDX18, AVPI1, EPGN, ROCK1, TP63, MME, FMR1, EDA, MMP10, FGF1, PDGFB, CLEC2B, RAB33A, SMARCA2, YPEL3, ITGB5, HEY2, MDM2, PTBP1, PRDM2, SIX4, ADAMTSL2, HLA-C, INPP5D, TMEM65, NPPB, HABP2, JAK1, BGN, CA13, SUMO1, ADM, HYAL1, PALLD, CSF2RB, GFRA1, PTEN, A2M, RPL32, NES, MAPK3, PSG2, RARRES1, MYC, PGK1, ATM, KMT2A, EXPH5, VWA5A, WFDC1, MUC1, NOS2, CYP3A4, DCN, INPPL1, PIEZO2, MAX, PDGFA, VIM, HYAL2, THSD4, MUTYH, SMAD2, CCND2, CD9, MFN1, CP, IRAK1, HEYL, FZD4, GATA2, RSPO2, FN1, DLX1, LMCD1, EHMT1, CXCL9, C1orf21, GLYATL1, KCNS3, ELOVL2, NFKBIA, WRN, SNIP1, MAK16, YAP1, TCF21, IGFBP2, H3-4, GALK1, PRKAR1A, CXCL1, ZYX, PEAR1, TGM2, PIK3CA, PIK3CG, WNT4, CASP6, FAS, RBCK1, LTBP2, USP53, EFHD1, GREM1, TNNI2, OPN3, PRSS12, ADRB2, PTGER2, CNTN3, RAPGEF3, ACSF2, COMP, AKR1B10, BMP4, CCL27, RB1, PRRX1, SETD1B, FASLG, TOM1L1, H2AC20, PTPRC, IL13RA2, EGR1, IRF1, PCNA, JAK3, ADCY9, FAP, CDH6, BAX, GPC3, TGFBR2, TNNT3, SEMA3A, DDR1, THBS1, PDE5A, MFAP2, IRX1, CUBN, TGFB1I1, CLDN1, PITX1, SLC2A12, H2BC21, H2AZ1, HYDIN, CD63, BRAF, MEGF6, HSPA9, GDF9, SAV1, NEDD4, LHX8, LUM, PTPN1, SCG5, NRG1, HOXC10, RNF150, SYNE3, ADAM17, NME2, WNT3A, MAMDC2, EIF4EBP1, ADIPOR1, ARHGAP1, KDM5C, BRK1, HRAS, EPCAM, SMAD3, H4C6, FOXL2NB, IL1RN, ZEB2, KIAA1671, MMP9, IGFBP5, CYB5R2, FAM107B, AIFM1, SERPINB7, RAB35, RUNX2, YY1, HOXD4, MYEF2, STS, TMSB4X, PHETA1, AARS1, LARP6, IL2RA, ADRA1B, H4C7, MT1G, IRX2, GJB2, INPP5K, TMEM200A, VCAM1, F3, MSH2, NAB1, IL13, CAB39L, CASP14, STEAP2, EHMT2, TNFRSF1B, TIMP1, S100A12, TRPC6, MRC1, MMP13, PRKN, FERMT3, TIPE3, MEIS1, ADRA1D, MMP19, TGFBR3, HDAC11, GJA1, P4HTM, CSTA, PI4KB, DUSP10, RASSF2, STAT6, S1PR2, MAPK10, WNT2B, MFN2, HUS1B, CCR5, CCR2, JAG1, NOTCH3, KIF1B, ADCY7, CDK11B, TIMP3, MYD88, RAB8A, ATP7B, MAPK1, SCX, FAM162B, SOX9, BRCA2, KLF10, SERPINF1, PDGFRL, RET, E2F5, NR3C1, INPP5B, HSPB6, AGER, GSAP, FOXF2, APC, USP15, LRP2, MB, IRX5, POLD1, ABCB1, F13A1, PRKAG2, APOL1, KAT2A, TJP1, STMN2, BMP7, SOCS2, LPAR1, ADGRV1, PTGS1, ACKR1, HSPB8, HOXA4, HOXA11, PECAM1, PTN, SNRNP70, C11orf96, BMP2, BIRC5, QPRT, GAPDH, HHEX, ANKRD11, RAMP1, NOTCH1, SERPINH1, FGF7, NLRP3, KDM6A, FLII, GPR161, PLEK2, SEMA3B, CLIC3, AUTS2, MTUS1, PIP5K1C, TGIF1, H3C12, MEF2C, CAMP, DNAH8, FOXM1, SP1, LRP4, COLEC10, APLN, MAPK14, BCL2, COL5A1, NIPBL, RUNX3, GNAI3, CCDC80, SIRT6, NEDD4L, NRP2, DPT, SUMF2, TGFB3, DGKQ, FSCN2, SUFU, TLR6, ASIP, ACKR3, MOK, NAB2, CCL4, ARID1B, TOX, F2R, HTR2A, SMAD4, APLP2, AKR1C3, LRRN4CL, CXCR1, NTHL1, EOGT, CD44, ITGA11, JAK2, BMP1, AP3S1, MMP3, SHC1, SCD, RPS4X, PKP4, CDKN3, H3-7, HOXA7, FOXC1, EP300, CES1, HOXC6, LPXN, PDGFC, LGALS1, PHGDH, CDKN1B, MSX1, GALNT14, FBLN5, RNF128, HLA-DQA1, VEGFA, SALL4, PLOD1, KITLG, CACNA2D3, MSH6, IRF5, HDAC3, SH2D4A, ZNF521, PSG5, RRP9, HOXC8, IGFBP3, GULP1, RTTN, ERBB2, TCIM, MYO1D, NR2F2, MAPK8, BCL2L1, ACE, ETS1, PRPS1, BMAL2, TSC2, RAB31, DNMT3A, CYBB, PANK2, WASF3, TAF1, FLNB, SKAP2, EYA1, CFH, HOXA10, S100A1, BEX2, PIKFYVE, AGTR1, FOXG1, STAC, POSTN

Column: pone.0362474.s002.xls-Shared_Genes_Between_Keloids_an-CTSK
Genes (126): ROCK1, TRPC6, SSTR1, MAPK14, PIK3CA, NR2F2, JAK1, PTGES, BRAF, ITGB1, CES1, TLR4, TERT, CDK4, NR3C1, MAPK1, TGFBR1, SCN9A, ITGB5, PTK2, PDE1C, MMP2, MME, DNMT1, PTPN1, CYP3A4, AVPR2, VCAM1, BCL2L1, PIK3CB, F2RL1, DPP9, HTR2A, PTGER2, PDE4A, JAK2, JAK3, ADRA1D, TPSAB1, ADRA1A, HDAC2, HDAC8, BRD4, PIK3CG, AKR1C3, CA9, MMP8, MMP3, IGF1R, FLT1, ABCB1, ADRB2, NOS2, MMP7, RET, MET, BCL2, CCND1, ADAM17, FGFR1, MC1R, S1PR1, TGM2, STS, ERBB2, CDK6, MIF, TNF, RAF1, MAPK10, CXCR2, PTGS1, CXCR1, CCR5, MCL1, AKT1, HDAC4, CXCR4, MMP9, PDE5A, MDM2, S1PR2, DPP4, CASP3, LYN, SHH, RELA, NTRK1, STAT3, SCD, CA13, EGFR, ACE, PTPRC, BMP1, MMP1, MAPK8, KDR, AGTR1, CMA1, F3, PLAU, CASP6, PDGFRA, PRKCE, ABCC9, MMP13, SERPINE1, FAP, F2R, RPS6KA3, CASP9, CASP8, XDH, PTGS2, CREBBP, PDGFRB, CHEK2, MTOR, HDAC1, ADRA1B, HDAC3, CACNA1G, CA12, ALK, CCR2

Column: pone.0362474.s002.xls-LASSO-PDE5A
Genes (5): FLT1, VCAM1, FGFR1, CA13, ADRB2

Column: pone.0362474.s002.xls-Random_forest-FGFR1
Genes (9): VCAM1, SCD, TRPC6, CDK6, ADAM17, PRKCE, F3, TGM2, CA12
